Paper: PMC11696011
Source: Rummagene, which extracts columns of genes from supplementary tables. Genes are given as human symbols even where the study used another organism, and not in the table's order.

Column: 41598_2024_Article_84458.nxml-Table_1-Benchmark
Genes (8): F8, F7, F3, F2, F10, F5, ATP5PF, F9
